Paper: PMC12435339
Source: Rummagene, which extracts columns of genes from supplementary tables. Genes are given as human symbols even where the study used another organism, and not in the table's order.

Column: ijbsv21p5240s1.pdf-1-FeatureID; ijbsv21p5240s1.pdf-1-FeatureName
Genes (34): ABLIM1, ANK3, ARIH1, BICDL1, CAMK1D, CCSER2, CD247, CYTH1, ELMO1, EPB41, FOXP1, FYN, GZMK, JAZF1, KAT6A, KLF12, LDLRAD4, MGAT5, MLLT3, NFKB1, P2RY8, PDE3B, PHACTR2, PRKCB, PRKCH, RAPGEF1, RASA3, RPL13A, RPS20, SERINC5, SETD2, SIK3, TNFAIP3, TOX

Column: ijbsv21p5240s1.pdf-2-ENSG00000154217
Genes (33): AAK1, ADK, ARID5B, BCAS3, BTBD9, CDKAL1, CLASP1, CUL3, DNAJC1, ETV6, MED13L, OSBPL8, PAM, PIP4K2A, PRKX, RABGAP1L, RNF19A, RPL31, RPL7, SRPK2, STAG1, SYNE1, TAB2, TBC1D22A, TBL1XR1, TNIK, TNRC6B, USP3, WWOX, ZBTB20, ZEB2, ZFAND3, ZFYVE28

Column: ijbsv21p5240s1.pdf-2-PITPNC1
Genes (34): AAK1, ADK, ARID5B, BCAS3, BTBD9, CDKAL1, CLASP1, CUL3, DNAJC1, ETV6, MED13L, MT-CO3, OSBPL8, PAM, PIP4K2A, PRKX, RABGAP1L, RNF19A, RPL31, RPL7, SRPK2, STAG1, SYNE1, TAB2, TBC1D22A, TBL1XR1, TNIK, TNRC6B, USP3, WWOX, ZBTB20, ZEB2, ZFAND3, ZFYVE28

Column: ijbsv21p5240s1.pdf-3-ENSG00000055609; ijbsv21p5240s1.pdf-3-KMT2C
Genes (25): ARID1B, ARL15, ASH1L, BCL11B, CD44, CEMIP2, CHST11, EXOC4, GLCCI1, HIVEP3, HNRNPC, KANSL1, MAP3K5, NFKBIA, PAN3, PCED1B, PIK3R5, PPP2R5C, PTPRJ, RIPOR2, RPL37A, RPS17, SAMD3, SPOCK2, USP34
